Source: Rummagene, which extracts columns of genes from supplementary tables. Genes are given as human symbols even where the study used another organism, and not in the table's order.

Genes (13): CNTNAP2, DPP6, F2, GABRR2, GNAI2, GRIK1, GRIK5, GRM8, ITPR1, JUP, KCNMB1, SSTR5, TUBA3E
Column: 41525_2018_48_MOESM5_ESM.xlsx-Sheet1-Ref_Gene; 41525_2018_48_MOESM5_ESM.xlsx-Sheet1-Gene_ensGene
Caption: ingenuity.com to identified mutually exclusive rare variants in cardiac arrhythmia and neuroexcitability pathways (Fig. **5**)  Supplemental Table 5(XLSX 15 kb)

Genes (377): ABCA2, ABHD16A, ABHD8, ABL2, ACAD11, ACTR8, ADGRB1, ADGRD1, ADH6, AGAP4, AHDC1, AHNAK2, AKAP8L, ALMS1, ALX4, ANKRD36B, ANKRD55, ANKRD6, ANKS1A, ANKUB1, APOBR, AQP12B, ARFGEF2, ARHGAP30, ARHGEF2, ASAP1, ASB8, ASPM, ATAT1, ATXN7, B3GNT3, BAG6, BATF3, BBOF1, BCS1L, BEST2, BGN, BHLHE22, BRD10, BRI3BP, BSN, BTN2A2, C14orf93, C16orf46, C20orf173, C20orf96, C2orf69, C8orf74, CACNA1C, CACNA1H, CAND2, CAPSL, CARMIL1, CASKIN2, CASP5, CCDC106, CDK15, CDRT15L2, CEP104, CEP85L, CFAP107, CHAC2, CHAD, CLCN6, CLDN19, CMPK2, COL2A1, COL6A6, CRELD2, CRYBG2, CRYBG3, CSMD2, CSMD3, CSNK1A1L, CSNK2A3, CTAGE1, CTBP2, CUL9, CXXC4, DAGLA, DAZAP1, DCAF15, DGKZ, DMKN, DNAAF2, DTWD2, DYNLT2B, EDRF1, EHBP1, ELN, EMILIN3, EOMES, EPS15L1, ERVV-1, EVL, F13B, F3, FAM110C, FAM120A, FAM149A, FAM184B, FAM186A, FAM3D, FARP2, FGA, FHIP2B, FLG, FMN2, FOXD4L5, FRG1, FUT3, FYCO1, GHITM, GLB1L3, GLG1, GNL2, GOLGA4, GOLGA6A, GPR156, GTF2I, H1-4, HCN1, HEATR5B, HIC2, HLA-A, HRNR, HSPG2, HTT, IBTK, ICAM3, IKBKB, INCENP, INO80E, JMJD7, JMY, KCNK13, KIAA1549, KIAA1671, KIF7, KIR2DL1, KIR2DL3, KLHL27, KMT2B, KNDC1, KRT10, KRTAP1-1, KRTAP1-3, KRTAP1-5, KRTAP4-11, KRTAP4-3, KRTAP5-11, KRTAP5-5, KRTAP5-7, LAMA3, LAMA5, LIAT1, LMCD1, LPO, LRP5, LRRC46, LTK, LUZP1, LUZP4, LZTR1, MAGEC1, MAMLD1, MDH2, MED13, MET, METTL4, MICA, MMS19, MPDZ, MRPL37, MSH3, MTMR2, MTMR7, MUC1, MUC2, MUC4, MUC6, MYH7B, NABP2, NACAD, NAT10, NBPF12, NCKAP5L, NCOA6, NCR3LG1, NEDD4, NEURL1, NF1, NLRP13, NLRP2, NOTCH2, NPIPB5, NRN1L, NRXN1, NSD1, NTPCR, NXNL1, OCSTAMP, OGA, OR11H1, OR11H2, OR2T27, OR51Q1, OR52N2, OR6K2, ORAI1, OTP, PARP11, PASD1, PATE3, PATL2, PAX6, PCDHGB6, PCYOX1L, PGAM1, PHACTR3, PHF14, PHIP, PIEZO1, PIGG, PINX1, PIWIL3, PIWIL4, PKD2L1, PKMYT1, PLA2G15, PLA2G3, PLA2G4E, PLCXD3, PLEKHA1, PLEKHD1, PLIN4, PLXNA1, POLL, POTEB, POTEC, POTED, POTEH, PPIP5K2, PPP6R2, PRR21, PSD4, PSMD11, PXDNL, PXN, QRICH2, R3HDM2, RAPGEF4, RASGEF1B, RCL1, RECQL4, RGPD5, RHBG, RHOXF2, RIPK2, RNF111, RNF169, ROCK1, RSPRY1, RTN1, RUSC2, S100PBP, SACK1H, SAMD11, SAMD9, SAP30L, SBF1, SBSN, SCUBE1, SDE2, SDK1, SDR42E1, SERPINA5, SERPINE2, SETD1A, SIGLEC6, SIRT3, SKA3, SLC18A2, SLC25A38, SLC25A42, SLC27A1, SLC30A9, SLC38A10, SLC52A3, SLC71A2, SLCO1B1, SLCO3A1, SLCO4C1, SLX9, SMG5, SMPD4, SP9, SPANXN2, SPEN, SPOCD1, SPTBN5, ST6GALNAC2, STAB1, STBD1, SUFU, SUPT20HL1, SUPT20HL2, TAF1C, TBC1D3, TBC1D9B, TCAF2, TCEA1, TEX13B, THSD7A, TIGD1, TM4SF4, TMED4, TMEM178B, TMEM191B, TMEM214, TMEM231, TMPRSS13, TNFRSF1B, TNR, TNRC18, TOP3B, TOPAZ1, TRAPPC8, TRIM29, TRIM33, TRIM39, TRIM4, TRMU, TSC1, TSPOAP1, TTN, TULP4, UBA1, UBA3, UBTD1, UBXN7, URB2, USP17L1, VCF2, VCL, VCX, VNN2, VPS13A, VSIG2, WIPF3, WNK1, WNT7A, WRN, XYLT1, ZBTB4, ZFYVE28, ZNF135, ZNF268, ZNF281, ZNF30, ZNF304, ZNF317, ZNF462, ZNF467, ZNF490, ZNF512B, ZNF556, ZNF658, ZNF700, ZNF707, ZNF717, ZNF774, ZNF79, ZNF85, ZNF862, ZSWIM6, ZSWIM9
Column: 41525_2018_48_MOESM3_ESM.xlsx-Sheet1-Gene_LIVINGEPILEPSY
Caption: The mean fold coverage was 111.9 ± 16.5 for SUDEP and 66.5 ± **3**  Supplemental Table 3(XLSX 132 kb)

Genes (39): ANK3, ASPM, ATP2B3, ATXN7, BEST1, CCDC40, CFTR, CNOT1, CSF2RB, DAZAP1, DHCR24, DKC1, EHMT1, ERCC3, ESRP1, EVL, FMN2, GUSB, HEXA, HGD, HSPB1, IHH, KDM6B, KMT2C, LARS2, MPDZ, MTMR2, MTOR, MYO18B, PMS2, PRMT8, PRODH, RASGRP2, ROBO3, SHANK3, SLC3A1, SPEN, TRIP11, ZFC3H1
Column: 41525_2018_48_MOESM3_ESM.xlsx-gnomAD-Ref_Gene
Caption: The mean fold coverage was 111.9 ± 16.5 for SUDEP and 66.5 ± **3**  Supplemental Table 3(XLSX 132 kb)

Genes (38): ANK3, ASPM, ATP2B3, ATXN7, BEST1, CCDC40, CFTR, CNOT1, CSF2RB, DAZAP1, DHCR24, DKC1, EHMT1, ERCC3, ESRP1, EVL, FMN2, GUSB, HEXA, HGD, HSPB1, IHH, KDM6B, KMT2C, LARS2, MPDZ, MTMR2, MTOR, MYO18B, PMS2, PRMT8, PRODH, RASGRP2, ROBO3, SLC3A1, SPEN, TRIP11, ZFC3H1
Column: 41525_2018_48_MOESM3_ESM.xlsx-gnomAD-Gene_ensGene
Caption: The mean fold coverage was 111.9 ± 16.5 for SUDEP and 66.5 ± **3**  Supplemental Table 3(XLSX 132 kb)

Genes (651): AASS, ABCA3, ABCC10, ABCC11, ABCG1, ABT1, ABTB1, ACACB, ACTN1, ACTR5, ACVR1C, ADAD1, ADAM2, ADAM20, ADAM7, ADAMTS7, ADAMTSL3, ADCK2, ADCY10, ADCY6, ADD2, ADGRA3, ADGRE1, ADGRF3, ADGRV1, ADH1B, AHCY, AHRR, AIFM2, ALDH16A1, ALKBH5, ALPK3, ANKMY1, ANKRD1, ANKRD36, ANKRD36B, ANKRD40, ANKS4B, ANXA11, AP2B1, AP3S2, AP5S1, APOOL, ARFGEF2, ARHGEF10, ARHGEF17, ARRB2, ATOSA, ATP13A1, ATP4A, ATP6V1H, ATXN3, ATXN7, AUNIP, B2M, BAZ1B, BBS10, BCHE, BICRA, BOD1, BRF1, BRICD5, BUD23, C16orf82, C17orf107, C19orf47, C1orf174, C20orf96, C5orf58, C8B, C9orf43, C9orf78, CACNA1H, CALCRL, CAPN2, CAPRIN1, CARD19, CBFA2T3, CCDC12, CCDC15, CCDC170, CCDC40, CCKBR, CCP110, CD101, CD276, CDC27, CDC42BPG, CDH9, CDHR5, CENPN, CENPU, CEP128, CEP135, CEP164, CFAP100, CFAP44, CFAP91, CHI3L1, CHMP1A, CHST12, CHUK, CIITA, CIT, CKM, CLASP1, CLUH, CNTNAP2, CNTNAP3B, COBL, COL11A1, COL12A1, COL18A1, COL2A1, CORO7, CRACD, CREG2, CRHR2, CRISPLD1, CRYBA4, CRYZL1, CSH2, CT47B1, CTBP2, CTDSP2, CUL9, CXorf58, DAAM2, DAGLA, DAZAP1, DCAF8L2, DCTN2, DHDH, DHRS4L2, DHTKD1, DHX33, DHX34, DIS3L2, DLD, DLEC1, DNAH1, DNAH10, DNAH14, DNAH17, DNAH3, DNAH9, DNAJC25, DNMT3A, DOK2, DOP1B, DPP6, DRGX, DROSHA, DSG4, DSPP, DUSP11, DYNC1H1, DYSF, ECE2, ECEL1, EFR3A, EHD1, EHMT1, ELOA, ELP1, ELP3, EML5, ENAM, ENPP2, EPHB3, EPHX2, EPRS1, ERO1B, ERP44, ESPN, ETV3, EXT1, EYS, F2, FABP6, FAM13A, FAM149B1, FAM204A, FAM25G, FAM47C, FAM47E, FAM86B1, FAM86B2, FAM91A1, FANCM, FARP2, FARSA, FAT3, FBRSL1, FCER2, FCHO2, FCSK, FERD3L, FMN2, FN1, FNDC3B, FOXD4, FOXD4L5, FREM2, FRMPD1, FRMPD2, GABRR2, GAGE12F, GALK2, GALNT7, GALNTL5, GANAB, GARRE1, GDAP1L1, GDF5, GDNF, GEM, GEMIN4, GLB1L, GLCCI1, GLYATL3, GM2A, GNAI2, GOLGA8K, GP6, GPATCH8, GPR151, GPR179, GPR21, GREB1L, GRID1, GRID2IP, GRIK1, GRIK5, GRM8, GSDMA, H3-5, HARS1, HAS1, HBG2, HEATR5A, HEXIM2, HHIPL2, HIPK3, HK2, HLA-C, HNRNPA3, HRC, HRCT1, HSP90B1, HTT, HYAL3, HYDIN, IFNAR2, IGSF3, IL11, IMPDH1, INHBA, INSM1, IQSEC3, ITGA1, ITGA3, ITGA8, ITGAE, ITGAV, ITIH2, ITPR1, IZUMO2, JAG2, JUP, KCNMB1, KCTD7, KDM3A, KDM4D, KIAA0232, KIAA0319L, KIAA2013, KIF12, KIF16B, KIF27, KIF3B, KIF7, KIR2DL1, KIR2DL4, KIR3DL2, KLHDC4, KMT2C, KMT2D, KRT10, KRT26, KRT32, KRT6C, KRT83, KRT85, KRTAP1-1, KRTAP5-10, KRTAP5-5, KRTAP9-9, KTI12, LAG3, LAMB4, LAMC3, LAPTM4B, LCP2, LILRA2, LILRA3, LILRA6, LILRB1, LILRB3, LIMCH1, LINGO1, LMF2, LPA, LRIT1, LRP10, LRR1, LRRC1, LRWD1, LY9, LYPLAL1, M1AP, MACF1, MAGEA6, MAGEC1, MAGI2, MAML1, MAP3K15, MAP3K8, MAPK7, MAST3, MAZ, MBTPS1, MCM10, MED16, MFF, MGLL, MIA2, MICU2, MIDEAS, MIDN, MISP, MRPL4, MRPL40, MSANTD4, MSH3, MSH5, MTCH2, MTG2, MTO1, MUC12, MUC16, MUC17, MUC4, MUC5B, MUC6, MUCL3, MYO18B, MYO1E, MYO1G, MYO3B, MYO5B, N4BP2, NAPSA, NBAS, NBPF12, NBR1, NDEL1, NDNF, NECAB3, NEU3, NEU4, NHSL3, NKX1-2, NLRX1, NNMT, NOC4L, NOMO2, NOS1, NOTCH1, NOTCH3, NTSR2, NUP42, NUP62, OAS3, ODF1, OR10AG1, OR11L1, OR12D3, OR1E2, OR1L6, OR2F2, OR2T4, OR2W1, OR4C46, OR4F21, OR8H2, OR8U1, OTOG, OXER1, OXR1, P4HA1, PADI6, PAPSS2, PARP14, PCDHB8, PCDHGA6, PCDHGA7, PCDHGB1, PCDHGB4, PCDHGB7, PCNT, PDE4DIP, PGLYRP2, PGR, PHLDB3, PIP4K2C, PIWIL2, PKD1, PKD2L1, PLCH2, PLD3, PLGRKT, POLD1, POTEE, POTEF, POTEI, POTEJ, PPARA, PPP1R10, PPP1R21, PPP2R3A, PPWD1, PRB3, PRMT2IP, PRODH2, PRR27, PRRG4, PSPC1, PTBP2, PTGR3, PTPN14, PTPN7, RAB11FIP1, RAB44, RAP1GDS1, RAPGEF3, RASAL2, RBM5, RCCD1, RCN3, RFX1, RHPN1, RILPL1, RIPPLY3, RNF103, RNF169, ROBO2, ROGDI, RPAP2, RPS20, RPS26, RTEL1, SALL1, SAMD11, SCAF8, SCARB2, SCUBE2, SCYL3, SDHAF4, SEC14L6, SEC16B, SEC24C, SEC31B, SECISBP2, SEMA3G, SEMG1, SEPHS1, SERPINB3, SFMBT1, SGO2, SHANK3, SHBG, SHC2, SHROOM2, SKA3, SLC10A5, SLC12A1, SLC14A2, SLC17A2, SLC25A5, SLC2A8, SLC35B1, SLC35G5, SLC38A7, SLC46A2, SLC49A4, SLC4A2, SLC6A19, SLC7A14, SLCO6A1, SLF2, SNAP47, SND1, SNPH, SNTB1, SNX20, SNX32, SOX2, SP140, SPACA4, SPATA17, SPATA31A1, SPATA31A3, SPATA31D3, SPATA31F1, SPATC1, SPEN, SPG11, SPIDR, SPRR1B, SPTAN1, SPTBN2, SPTBN4, SRRM4, SSC5D, SSTR1, SSTR5, ST18, STAB1, STAB2, STAT4, STKLD1, STOML1, STOX2, STPG3, SUPT16H, SUPT20HL1, SVOPL, SYCP2, SYNPO2L, SYPL1, SYT16, SYT2, TAS2R13, TBC1D26, TBC1D3B, TBC1D9B, TBCD, TBX18, TBX4, TCAIM, TCF20, TDG, TDRD1, TDRP, TERB2, TG, THSD4, TIAM1, TIMELESS, TIPRL, TLCD5, TMEM129, TMEM177, TMEM81, TMPRSS6, TNC, TNFSF13, TNK2, TPRX1, TRERF1, TRIM22, TRIM3, TRIM49B, TRIM64B, TRIML2, TRPM7, TSR3, TTC3, TTN, TUBA3D, TUBGCP6, UBA7, UBR5, UBXN11, UFSP1, UGDH, UGT2B4, UNC5B, UNC5CL, UPK3B, URB2, USH2A, USP34, USP44, USP54, UTP6, UTRN, VAT1, VCF2, VCX, VEZF1, VHLL, VPS13A, VPS13C, VSTM2B, VWA3A, VWA8, VWDE, WASF3, WASHC2A, WDR64, WDR73, WDR90, WDR91, XPO4, YKT6, ZAP70, ZBED8, ZC3H10, ZC3H12A, ZCCHC2, ZCWPW1, ZFHX4, ZKSCAN1, ZNF101, ZNF257, ZNF280B, ZNF365, ZNF396, ZNF426, ZNF443, ZNF594, ZNF599, ZNF607, ZNF619, ZNF626, ZNF646, ZNF669, ZNF671, ZNF705D, ZNF717, ZNF721, ZNF729, ZNF730, ZNF74, ZNF831, ZNF841, ZNF875, ZNFX1, ZSCAN5A
Column: 41525_2018_48_MOESM2_ESM.xlsx-Sheet1-Gene_SUDEP; 41525_2018_48_MOESM4_ESM.xlsx-Only_SUDEP_Genes-ODF1
Caption: for SUDEP and 66.5 ± 35 for living epilepsy patients’ brain samples. We identified 66**2**  Supplemental Table 2(XLSX 204 kb)

Genes (29): ASCC1, ATP5F1A, BBS1, BRF1, CCDC40, CYP2A6, DAZAP1, DHTKD1, FBRS, GALC, GJC2, GPT2, HR, IMPDH1, KMT2B, KRT83, LONP1, MCCC2, MITF, MYO18B, MYRF, NABP2, NAGA, NOTCH3, PABPC1, RUVBL2, SEC24D, TBX18, ZFC3H1
Column: 41525_2018_48_MOESM2_ESM.xlsx-gnomAD_analysis-Ref_Gene
Caption: for SUDEP and 66.5 ± 35 for living epilepsy patients’ brain samples. We identified 66**2**  Supplemental Table 2(XLSX 204 kb)

Genes (28): ASCC1, ATP5F1A, BRF1, CCDC40, CYP2A6, DAZAP1, DHTKD1, FBRS, GALC, GJC2, GPT2, HR, IMPDH1, KMT2B, KRT83, LONP1, MCCC2, MITF, MYO18B, MYRF, NABP2, NAGA, NOTCH3, PABPC1, RUVBL2, SEC24D, TBX18, ZFC3H1
Column: 41525_2018_48_MOESM2_ESM.xlsx-gnomAD_analysis-Gene_ensGene
Caption: for SUDEP and 66.5 ± 35 for living epilepsy patients’ brain samples. We identified 66**2**  Supplemental Table 2(XLSX 204 kb)

Genes (546): ABAT, ABCA1, ABCB1, ABCC1, ABCC9, ACAD9, ACADM, ACADS, ACADVL, ACHE, ACTA2, ACTC1, ACTN2, ADA, ADAM22, ADCY1, ADCY2, ADCY3, ADCY5, ADGRV1, ADK, ADNP, ADORA1, ADORA2A, ADORA2B, ADORA3, ADRB1, ADRB2, AFF2, AGTR2, AKAP9, AKT1, AKT2, AKT3, ALDH5A1, ALDH7A1, ALG13, ALG6, ALG9, ALOX12, ANK2, AP1S2, APOE, APP, AQP4, ARHGEF9, ARRB1, ARRB2, ARX, ASAH1, ASCL1, ATN1, ATP10A, ATP13A2, ATP1A2, ATP6AP2, ATXN10, BAG3, BDNF, BMP2, BRD2, C4A, C4B, CACNA1A, CACNA1C, CACNA1D, CACNA1E, CACNA1G, CACNA1H, CACNA1I, CACNB2, CACNB4, CACNG2, CACNG3, CALM1, CALM2, CALM3, CALR3, CARS2, CASK, CASP3, CASQ2, CASR, CAV3, CCM2, CDK5, CDKL5, CHAT, CHD2, CHGA, CHRM1, CHRM2, CHRM3, CHRM4, CHRM5, CHRNA1, CHRNA10, CHRNA2, CHRNA3, CHRNA4, CHRNA5, CHRNA6, CHRNA7, CHRNA9, CHRNB1, CHRNB2, CHRNB3, CHRNB4, CHRND, CHRNE, CHRNG, CLCN2, CLCN4, CLN3, CLN5, CLN6, CLN8, CNR1, CNTN2, CNTNAP2, COL18A1, COMT, COQ8A, CPA6, CPT1A, CPT2, CREB1, CRH, CRYAB, CSMD3, CSNK1G2, CSRP3, CSTB, CTF1, CTSD, CTSF, CYP2C9, CYP2D6, DAPK1, DBH, DBX1, DCX, DDC, DEPDC5, DES, DGKD, DMD, DNAJC5, DNM1, DOCK7, DPAGT1, DPP6, DPYSL2, DRD1, DRD2, DRD3, DRD4, DRD5, DSC2, DSG2, DSP, DUSP1, DYNC1H1, DYRK1A, ECE1, EDN1, EEF1A2, EFHC1, EIF2S1, ELP4, EMD, EMX2, EN1, EN2, EPM2A, ETFA, ETFB, ETFDH, EYA4, FASN, FBN1, FGF2, FKTN, FLNA, FMR1, FOLR1, FOS, FOSB, FOXG1, FXN, G6PC1, GABBR1, GABRA1, GABRB2, GABRB3, GABRD, GABRG2, GAD1, GAL, GAMT, GATA4, GATAD1, GATM, GK, GLA, GLUD1, GNAI2, GNAO1, GOSR2, GPD1L, GPR4, GRIN1, GRIN2A, GRIN2B, GRK2, GRK3, GRK4, GRK5, GRK6, GRM1, GRN, GSK3A, GSK3B, HADHA, HADHB, HAX1, HCN1, HCN2, HCN3, HCN4, HDAC4, HMGCL, HMGCS2, HNRNPU, HSD17B10, HSPA8, HSPB2, HSPD1, HTR1A, HTR1B, HTR1D, HTR1E, HTR1F, HTR2A, HTR2B, HTR2C, HTR3A, HTR3B, HTR4, HTR5A, HTR6, HTR7, HTT, IDS, IER3IP1, IFNA1, IFNG, IL10, IL1B, IL4, IL6, ILK, IQSEC2, ITPR1, JAG1, JPH2, JRK, JUP, KANSL1, KCNA1, KCNA2, KCNA4, KCNA5, KCNAB1, KCNAB2, KCNB1, KCNC1, KCND2, KCND3, KCNE1, KCNE2, KCNE3, KCNH2, KCNH5, KCNIP1, KCNIP3, KCNJ10, KCNJ11, KCNJ2, KCNJ3, KCNJ5, KCNJ6, KCNK4, KCNMA1, KCNMB3, KCNMB4, KCNN2, KCNQ1, KCNQ2, KCNQ3, KCNT1, KCNV1, KCTD7, KISS1R, KRIT1, L2HGDH, LAMA4, LAMP2, LDB3, LGI1, LGI2, LGI3, LGI4, LIAS, LMNA, MAGI2, MAOA, MAOB, MAPK1, MBD5, MC3R, ME2, MECP2, MEF2C, MFSD8, MLLT3, MT-CO1, MYBPC3, MYH6, MYH7, MYL2, MYL3, MYLK2, MYOZ2, MYPN, NDUFS4, NDUFV1, NECAP1, NEDD4, NEU1, NEXMIF, NEXN, NF1, NHLRC1, NKX2-5, NLRP12, NOS1AP, NPPA, NPPB, NPY, NR1H2, NR2F1, NRXN1, NUP155, OPHN1, OPRM1, P2RX1, P2RX2, P2RX3, P2RX4, P2RX5, P2RX6, P2RX7, P2RY1, P2RY10, P2RY11, P2RY12, P2RY13, P2RY14, P2RY2, P2RY4, P2RY6, P2RY8, PAFAH1B1, PAQR8, PCDH19, PCMT1, PDE10A, PDE4A, PDE4B, PDE4C, PDE4D, PDLIM3, PDYN, PHF6, PHOX2A, PHOX2B, PIGA, PIGO, PIGV, PIK3AP1, PIK3CA, PIK3CG, PKP2, PLA2G5, PLAT, PLCB1, PLCB2, PLCB3, PLD1, PLN, PNKP, PNPO, POLG, PPARG, PPP1R1B, PPT1, PRICKLE1, PRICKLE2, PRKACA, PRKAG2, PRKCG, PRNP, PRODH, PRRT2, PSEN1, PSEN2, PTGS2, PTPN11, PURA, QPRT, RAF1, RANGAP1, RBFOX1, RBM20, RELN, RET, RYR2, RYR3, S100B, SAMD12, SCARB2, SCN10A, SCN11A, SCN1A, SCN1B, SCN2A, SCN2B, SCN3A, SCN3B, SCN4A, SCN4B, SCN5A, SCN7A, SCN8A, SCN9A, SERPINE1, SEZ6, SFTPA1, SFTPA2, SGCD, SGCE, SIK1, SIRT3, SLC12A6, SLC13A5, SLC18A1, SLC18A2, SLC18A3, SLC1A1, SLC1A3, SLC22A5, SLC25A20, SLC25A22, SLC25A4, SLC29A1, SLC29A2, SLC2A1, SLC35A2, SLC4A3, SLC5A11, SLC6A1, SLC6A12, SLC6A3, SLC6A4, SLC6A8, SLC8A1, SLC9A6, SMC1A, SMS, SNAP25, SNCA, SNCAIP, SNIP1, SNTA1, SPTAN1, SRPX2, ST3GAL3, ST3GAL5, STRADA, STX1B, STXBP1, SURF1, SYN1, SYN2, SYNGAP1, SYT10, SZT2, TBC1D24, TBL1XR1, TBP, TBX1, TBX5, TCAP, TCF4, TDO2, TGFB3, TGFBR1, TGFBR2, TH, TK2, TLR4, TLX3, TMEM43, TMPO, TNF, TNFRSF21, TNK2, TNNC1, TNNI3, TNNT2, TPH1, TPH2, TPM1, TPP1, TRAPPC10, TRDN, TRPV1, TSC1, TSC2, TTN, TTR, TUBA1A, TUBA3C, U2AF1, UBE3A, UCP2, UGT1A1, VCL, VEGFA, VKORC1, WDR45, WNT8B, WWOX, ZEB2, ZNF354A
Column: 41525_2018_48_MOESM4_ESM.xlsx-All_Epilepsy_Genes-ADSL
Caption: 3, Supplemental Fig. 2. Identified variants were compared to a list of manually curated 58**4**  Supplemental Table 4(XLSX 36 kb)

Genes (12): ARRB2, COL18A1, DPP6, DYNC1H1, GNAI2, ITPR1, JUP, KCTD7, MAGI2, SCARB2, SPTAN1, TNK2
Column: 41525_2018_48_MOESM4_ESM.xlsx-SUDEP_Epilepsy_Genes-CNTNAP2
Caption: 3, Supplemental Fig. 2. Identified variants were compared to a list of manually curated 58**4**  Supplemental Table 4(XLSX 36 kb)

Genes (9): CACNA1C, CSMD3, HCN1, NEDD4, NF1, SIRT3, SLC18A2, TSC1, VCL
Column: 41525_2018_48_MOESM4_ESM.xlsx-Living_Epilepsy_Epilepsy_Genes-NRXN1
Caption: 3, Supplemental Fig. 2. Identified variants were compared to a list of manually curated 58**4**  Supplemental Table 4(XLSX 36 kb)

Genes (35): ANKRD36B, ARFGEF2, ATXN7, C20orf96, COL2A1, CTBP2, CUL9, DAGLA, DAZAP1, FARP2, FMN2, FOXD4L5, HTT, KIF7, KIR2DL1, KRT10, KRTAP1-1, KRTAP5-5, MSH3, MUC4, MUC6, NBPF12, PKD2L1, RNF169, SAMD11, SKA3, SPEN, STAB1, SUPT20HL1, TBC1D9B, URB2, VCF2, VCX, VPS13A, ZNF717
Column: 41525_2018_48_MOESM4_ESM.xlsx-SUDEP_Living_Epilepsy_Genes-MAGEC1
Caption: 3, Supplemental Fig. 2. Identified variants were compared to a list of manually curated 58**4**  Supplemental Table 4(XLSX 36 kb)

Genes (376): ABCA2, ABHD16A, ABHD8, ABL2, ACAD11, ACTR8, ADGRB1, ADGRD1, ADH6, AGAP4, AHDC1, AHNAK2, AKAP8L, ALMS1, ALX4, ANKRD36B, ANKRD55, ANKRD6, ANKS1A, ANKUB1, APOBR, AQP12B, ARFGEF2, ARHGAP30, ARHGEF2, ASAP1, ASB8, ASPM, ATAT1, ATXN7, B3GNT3, BAG6, BATF3, BBOF1, BCS1L, BEST2, BGN, BHLHE22, BRD10, BRI3BP, BSN, BTN2A2, C14orf93, C16orf46, C20orf173, C20orf96, C2orf69, C8orf74, CACNA1C, CACNA1H, CAND2, CAPSL, CARMIL1, CASKIN2, CASP5, CCDC106, CDK15, CDRT15L2, CEP104, CEP85L, CFAP107, CHAC2, CHAD, CLCN6, CLDN19, CMPK2, COL2A1, COL6A6, CRELD2, CRYBG2, CRYBG3, CSMD2, CSMD3, CSNK1A1L, CSNK2A3, CTAGE1, CTBP2, CUL9, CXXC4, DAGLA, DAZAP1, DCAF15, DGKZ, DMKN, DNAAF2, DTWD2, DYNLT2B, EDRF1, EHBP1, ELN, EMILIN3, EOMES, EPS15L1, ERVV-1, EVL, F13B, F3, FAM110C, FAM120A, FAM149A, FAM184B, FAM186A, FAM3D, FARP2, FGA, FHIP2B, FLG, FMN2, FOXD4L5, FRG1, FUT3, FYCO1, GHITM, GLB1L3, GLG1, GNL2, GOLGA4, GOLGA6A, GPR156, GTF2I, H1-4, HCN1, HEATR5B, HIC2, HLA-A, HRNR, HSPG2, HTT, IBTK, ICAM3, IKBKB, INCENP, INO80E, JMJD7, JMY, KCNK13, KIAA1549, KIAA1671, KIF7, KIR2DL1, KIR2DL3, KLHL27, KMT2B, KNDC1, KRT10, KRTAP1-1, KRTAP1-3, KRTAP1-5, KRTAP4-11, KRTAP4-3, KRTAP5-11, KRTAP5-5, KRTAP5-7, LAMA3, LAMA5, LIAT1, LMCD1, LPO, LRP5, LRRC46, LTK, LUZP1, LUZP4, LZTR1, MAGEC1, MAMLD1, MDH2, MED13, MET, METTL4, MICA, MMS19, MPDZ, MRPL37, MSH3, MTMR2, MTMR7, MUC1, MUC2, MUC4, MUC6, MYH7B, NABP2, NACAD, NAT10, NBPF12, NCKAP5L, NCOA6, NCR3LG1, NEDD4, NEURL1, NF1, NLRP13, NLRP2, NOTCH2, NPIPB5, NRN1L, NRXN1, NSD1, NTPCR, NXNL1, OCSTAMP, OGA, OR11H1, OR11H2, OR2T27, OR51Q1, OR52N2, OR6K2, ORAI1, OTP, PARP11, PASD1, PATE3, PATL2, PAX6, PCDHGB6, PCYOX1L, PGAM1, PHACTR3, PHF14, PHIP, PIEZO1, PIGG, PINX1, PIWIL3, PIWIL4, PKD2L1, PKMYT1, PLA2G15, PLA2G3, PLA2G4E, PLCXD3, PLEKHA1, PLEKHD1, PLIN4, PLXNA1, POLL, POTEB, POTEC, POTED, POTEH, PPIP5K2, PPP6R2, PRR21, PSD4, PSMD11, PXDNL, PXN, QRICH2, R3HDM2, RAPGEF4, RASGEF1B, RCL1, RECQL4, RGPD5, RHBG, RHOXF2, RIPK2, RNF111, RNF169, ROCK1, RSPRY1, RTN1, RUSC2, S100PBP, SACK1H, SAMD11, SAMD9, SAP30L, SBF1, SBSN, SCUBE1, SDE2, SDK1, SDR42E1, SERPINE2, SETD1A, SIGLEC6, SIRT3, SKA3, SLC18A2, SLC25A38, SLC25A42, SLC27A1, SLC30A9, SLC38A10, SLC52A3, SLC71A2, SLCO1B1, SLCO3A1, SLCO4C1, SLX9, SMG5, SMPD4, SP9, SPANXN2, SPEN, SPOCD1, SPTBN5, ST6GALNAC2, STAB1, STBD1, SUFU, SUPT20HL1, SUPT20HL2, TAF1C, TBC1D3, TBC1D9B, TCAF2, TCEA1, TEX13B, THSD7A, TIGD1, TM4SF4, TMED4, TMEM178B, TMEM191B, TMEM214, TMEM231, TMPRSS13, TNFRSF1B, TNR, TNRC18, TOP3B, TOPAZ1, TRAPPC8, TRIM29, TRIM33, TRIM39, TRIM4, TRMU, TSC1, TSPOAP1, TTN, TULP4, UBA1, UBA3, UBTD1, UBXN7, URB2, USP17L1, VCF2, VCL, VCX, VNN2, VPS13A, VSIG2, WIPF3, WNK1, WNT7A, WRN, XYLT1, ZBTB4, ZFYVE28, ZNF135, ZNF268, ZNF281, ZNF30, ZNF304, ZNF317, ZNF462, ZNF467, ZNF490, ZNF512B, ZNF556, ZNF658, ZNF700, ZNF707, ZNF717, ZNF774, ZNF79, ZNF85, ZNF862, ZSWIM6, ZSWIM9
Column: 41525_2018_48_MOESM4_ESM.xlsx-Only_Living_Epilepsy_Genes-SERPINA5
Caption: 3, Supplemental Fig. 2. Identified variants were compared to a list of manually curated 58**4**  Supplemental Table 4(XLSX 36 kb)

Paper: PMC5869741
